Paper: PMC7327877
Gene lists read by software from the paper's tables and supplementary files (Rummagene). Names were converted to human gene symbols, whatever the organism studied; row order is not kept.

Column: main.nxml--Upregulated_Genes_in_Common
Caption: and for the metabolic factor APOE was lower in melanoblasts than in differentiated melanocytes (**Table 1**)  List of Genes Found Deregulated Both in “HT 144-SETDB1 OE versus EV” and “hIPSC-Mb versus NHM” Gene-Expression Analysis, with Relative Fold ChangeGene SymbolAPOECAPN3CEACAM1CYGBDCTFCRLAHES6IGSF11ISG20LOC641738LZTS1NBL1PIRPLTPPMELTBC1D7TSPAN10TUBB4ATYRTYRP1
Genes (31): ANKRD1, AXL, C12orf75, CCL2, CD24, CXCL8, DCBLD2, DKK1, EFNB2, ERRFI1, FLNB, IL6, KRT81, LYPD1, MMP1, NPTX2, NRP1, NT5E, PLPP3, PMEPA1, PTGS2, RND3, SCG2, SCG5, SLC25A24, SMAGP, TGM2, THBS1, TNFRSF12A, TPM1, WNT5A

Column: main.nxml--Unnamed_3
Genes (19): APOE, CAPN3, CEACAM1, CYGB, DCT, FCRLA, HES6, IGSF11, ISG20, LZTS1, NBL1, PIR, PLTP, PMEL, TBC1D7, TSPAN10, TUBB4A, TYR, TYRP1
